Gene lists read by software from the paper's tables and supplementary files (Rummagene). Names were converted to human gene symbols, whatever the organism studied; row order is not kept.

Genes (10): CCR4, CD274, CD38, CD52, CTLA4, EGFR, KDR, SLAMF7, TNFSF11, VEGFA
Column: 13045_2020_Article_876.nxml--Target
Caption: the antibody drug has attracted great attention across the pharmaceutical industry since the late **1**  FDA approved tumor-therapeutic antibodies [2–24]CD20Her2EGFRVEGFCD52RANKLCTLA-4VEGFR2PD-1GD2CD38SLAMF7PD-L1CCR4

Paper: PMC7201658
